Paper: PMC11374204
Gene lists read by software from the paper's tables and supplementary files (Rummagene). Names were converted to human gene symbols, whatever the organism studied; row order is not kept.

Column: ms9-86-5152.nxml-Table_1-Unnamed_0
Genes (25): FCN1, C1R, C4B, MASP1, CFP, CFB, C1S, C9, C1QC, C8B, C8G, FCN2, C1QA, FCN3, C4A, C6, C7, C1QB, C3, CFD, C5, C8A, C2, MASP2, MBL2

Column: ms9-86-5152.nxml-Table_2-Unnamed_0
Genes (23): MASP2, C7, C6, C2, C8A, C1QC, FCN2, CFD, C1QA, FCN3, C8B, C4A, C3, CFP, MBL2, CFB, C5, MASP1, C1QB, C4B, FCN1, C9, C8G
